Source: Rummagene, which extracts columns of genes from supplementary tables. Genes are given as human symbols even where the study used another organism, and not in the table's order.

Genes (361): ACTB AHNAK ALDOA ALYREF ANP32B ANP32E ANXA1 ARHGAP11A ARL4C ARL6IP1 ARRDC3 ASF1B ASPM ATAD2 ATAD5 ATF3 ATP5MC3 AURKA AURKB BAG3 BANF1 BHLHE40 BIRC5 BTG2 C1QBP CACYBP CALM2 CALM3 CARHSP1 CBX5 CCDC34 CCL3 CCL4 CCL4L1 CCNA2 CCNB1 CCNB2 CCT5 CCT6A CD300A CD52 CD69 CDC20 CDCA3 CDCA5 CDCA8 CDK1 CDK4 CDKN3 CDT1 CEMIP2 CENPE CENPF CENPH CENPK CENPM CENPN CENPU CENPW CHCHD2 CHEK1 CITED2 CKAP2 CKAP2L CKS1B CKS2 CLIC3 CLK1 CLSPN COTL1 COX5A COX8A CREM CRTAM CSF2 CTSW CXCR4 DDIT4 DDX39A DEDD2 DEK DHFR DLGAP5 DNAJA1 DNAJB1 DNAJB4 DNAJC9 DNMT1 DOK2 DTYMK DUSP1 DUSP2 DUT EGR1 EIF5A EML4 ENO1 ERH EZH2 FABP5 FANCI FBXO5 FCGR3A FEN1 FGFBP2 FOS FOSB FOSL2 FTH1 FTL GADD45B GAPDH GIMAP7 GINS2 GMNN GNLY GTSE1 GZMB GZMH H1-2 H1-3 H1-5 H2AC11 H2AC12 H2AC14 H2AC16 H2AC17 H2AC20 H2AX H2AZ1 H2AZ2 H3C2 H3C4 H3C8 H4C3 HELLS HIRIP3 HJURP HMGA1 HMGB1 HMGB2 HMGB3 HMGN1 HMGN2 HMMR HNRNPA1 HNRNPA2B1 HNRNPAB HNRNPD HNRNPF HNRNPR HOPX HSP90AA1 HSP90AB1 HSPA1A HSPA1B HSPA6 HSPA8 HSPB1 HSPD1 HSPE1 HSPH1 ICAM1 ID2 ID3 IDH2 IER2 IER3 IER5 IFNG ILF2 IMPDH2 JPT1 JUN JUNB JUND KDM6B KIF11 KIF15 KIF20B KIF22 KIF23 KIF2C KIFC1 KIR2DL1 KIR2DL4 KLF2 KLF6 KLRB1 KLRC2 KLRC3 KLRD1 KNL1 KPNA2 KPNB1 LAIR2 LDHA LDHB LEPROTL1 LIG1 LIME1 LMNA LMNB1 LSM3 LSM4 LSM5 LST1 MACROH2A1 MAD2L1 MAP3K8 MCM3 MCM4 MCM5 MCM6 MCM7 METRNL MIF MKI67 MND1 MRPL18 MRPL51 MYBL1 MYBL2 MYLIP NAP1L1 NASP NCAPD3 NCAPG NDC80 NFE2L2 NFKB1 NFKBIA NFKBIZ NINJ1 NME1 NPM1 NR4A2 NR4A3 NUCB2 NUCKS1 NUDT1 NUF2 NUSAP1 ORC6 PA2G4 PAICS PARP1 PCLAF PCNA PEBP1 PGAM1 PGP PHF19 PKM PLAAT4 PLAC8 PLK1 PMAIP1 PPIA PPP1R14B PPP1R15A PRC1 PRDX1 PRDX2 PRF1 PRKDC PRR11 PSIP1 PSMA2 PSMC3 PSME2 PTMA PTTG1 PXMP2 RAB8B RAD51AP1 RAN RANBP1 REL RFC2 RFC4 RGCC RGS1 RGS2 RHOB RIPOR2 RNASEH2A RNASEH2C RPA3 RPL27A RPLP0 RPS17 RRM1 RRM2 SAC3D1 SAE1 SAT1 SGO1 SGO2 SH3BGRL3 SIVA1 SKA2 SLC25A5 SMC1A SMC2 SMC3 SMC4 SNRPB SNRPD1 SNRPD3 SNRPE SNRPF SOCS1 SPC25 SRGN SRP9 SRSF10 SSRP1 STMN1 SUPT16H TACC3 TAF7 TALDO1 TAMALIN TIGIT TK1 TMEM106C TMPO TNF TNFSF14 TNFSF9 TOMM5 TOP2A TPI1 TPX2 TSC22D1 TSPYL2 TUBA1B TUBA1C TUBB TUBB4B TXN TXNIP TYMS U2AF1 UBB UBC UBE2C UBE2S UBE2T UHRF1 USP1 VIM XCL1 XRCC5 YBX1 YWHAH ZFAND2A ZFP36 ZNF331 ZWINT
Column: 41422_2021_529_MOESM17_ESM.xlsx-DEGs_ILC1_subclusters-Unnamed_0; 41422_2021_529_MOESM15_ESM.xlsx-DEGs_ILC1_subclusters-Supplementary_Table_5_Cell_information_and_DEGs_of_the_sub-clusters_of_Group_1_ILCs
Caption: ILC progenitors/precursors in two previous studies. The ILC progenitors identified in human tonsil with CD34+CD11**7**  Supplementary information, Table. S7

Genes (362): ACTB AHNAK ALDOA ALYREF ANP32B ANP32E ANXA1 ARHGAP11A ARL4C ARL6IP1 ARRDC3 ASF1B ASPM ATAD2 ATAD5 ATF3 ATP5MC3 AURKA AURKB BAG3 BANF1 BHLHE40 BIRC5 BTG2 C1QBP CACYBP CALM2 CALM3 CARHSP1 CBX5 CCDC34 CCL3 CCL4 CCL4L1 CCL5 CCNA2 CCNB1 CCNB2 CCT5 CCT6A CD300A CD52 CD69 CDC20 CDCA3 CDCA5 CDCA8 CDK1 CDK4 CDKN3 CDT1 CEMIP2 CENPE CENPF CENPH CENPK CENPM CENPN CENPU CENPW CHCHD2 CHEK1 CITED2 CKAP2 CKAP2L CKS1B CKS2 CLIC3 CLK1 CLSPN COTL1 COX5A COX8A CREM CRTAM CSF2 CTSW CXCR4 DDIT4 DDX39A DEDD2 DEK DHFR DLGAP5 DNAJA1 DNAJB1 DNAJB4 DNAJC9 DNMT1 DOK2 DTYMK DUSP1 DUSP2 DUT EGR1 EIF5A EML4 ENO1 ERH EZH2 FABP5 FANCI FBXO5 FCGR3A FEN1 FGFBP2 FOS FOSB FOSL2 FTH1 FTL GADD45B GAPDH GIMAP7 GINS2 GMNN GNLY GTSE1 GZMB GZMH H1-2 H1-3 H1-5 H2AC11 H2AC12 H2AC14 H2AC16 H2AC17 H2AC20 H2AX H2AZ1 H2AZ2 H3C2 H3C4 H3C8 H4C3 HELLS HIRIP3 HJURP HMGA1 HMGB1 HMGB2 HMGB3 HMGN1 HMGN2 HMMR HNRNPA1 HNRNPA2B1 HNRNPAB HNRNPD HNRNPF HNRNPR HOPX HSP90AA1 HSP90AB1 HSPA1A HSPA1B HSPA6 HSPA8 HSPB1 HSPD1 HSPE1 HSPH1 ICAM1 ID2 ID3 IDH2 IER2 IER3 IER5 IFNG ILF2 IMPDH2 JPT1 JUN JUNB JUND KDM6B KIF11 KIF15 KIF20B KIF22 KIF23 KIF2C KIFC1 KIR2DL1 KIR2DL4 KLF2 KLF6 KLRB1 KLRC2 KLRC3 KLRD1 KNL1 KPNA2 KPNB1 LAIR2 LDHA LDHB LEPROTL1 LIG1 LIME1 LMNA LMNB1 LSM3 LSM4 LSM5 LST1 MACROH2A1 MAD2L1 MAP3K8 MCM3 MCM4 MCM5 MCM6 MCM7 METRNL MIF MKI67 MND1 MRPL18 MRPL51 MYBL1 MYBL2 MYLIP NAP1L1 NASP NCAPD3 NCAPG NDC80 NFE2L2 NFKB1 NFKBIA NFKBIZ NINJ1 NME1 NPM1 NR4A2 NR4A3 NUCB2 NUCKS1 NUDT1 NUF2 NUSAP1 ORC6 PA2G4 PAICS PARP1 PCLAF PCNA PEBP1 PGAM1 PGP PHF19 PKM PLAAT4 PLAC8 PLK1 PMAIP1 PPIA PPP1R14B PPP1R15A PRC1 PRDX1 PRDX2 PRF1 PRKDC PRR11 PSIP1 PSMA2 PSMC3 PSME2 PTMA PTTG1 PXMP2 RAB8B RAD51AP1 RAN RANBP1 REL RFC2 RFC4 RGCC RGS1 RGS2 RHOB RIPOR2 RNASEH2A RNASEH2C RPA3 RPL27A RPLP0 RPS17 RRM1 RRM2 SAC3D1 SAE1 SAT1 SGO1 SGO2 SH3BGRL3 SIVA1 SKA2 SLC25A5 SMC1A SMC2 SMC3 SMC4 SNRPB SNRPD1 SNRPD3 SNRPE SNRPF SOCS1 SPC25 SRGN SRP9 SRSF10 SSRP1 STMN1 SUPT16H TACC3 TAF7 TALDO1 TAMALIN TIGIT TK1 TMEM106C TMPO TNF TNFSF14 TNFSF9 TOMM5 TOP2A TPI1 TPX2 TSC22D1 TSPYL2 TUBA1B TUBA1C TUBB TUBB4B TXN TXNIP TYMS U2AF1 UBB UBC UBE2C UBE2S UBE2T UHRF1 USP1 VIM XCL1 XRCC5 YBX1 YWHAH ZFAND2A ZFP36 ZNF331 ZWINT
Column: 41422_2021_529_MOESM17_ESM.xlsx-DEGs_ILC1_subclusters-gene; 41422_2021_529_MOESM15_ESM.xlsx-DEGs_ILC1_subclusters-Unnamed_7
Caption: ILC progenitors/precursors in two previous studies. The ILC progenitors identified in human tonsil with CD34+CD11**7**  Supplementary information, Table. S7

Genes (816): A1BG ABCA1 ABCE1 ABHD17A ABI3 ACTG1 ACY3 ADA ADD3 ADGRD1 ADGRE5 AFF1 AFF3 AGTRAP AHNAK AHR AIF1 AKAP12 ALDOC ALOX5AP ANP32E ANTXR2 ANXA1 ANXA5 AOAH APBB1IP APEX1 APLP2 APMAP APOBEC3G AQP3 ARFGEF1 ARHGAP10 ARHGEF1 ARHGEF6 ARID3A ARID5B ARL3 ARL4A ARL5A ARMH1 ARPC5L ARRDC3 ATIC ATOX1 ATP10A ATP5F1B ATP6V0E1 ATP6V1G1 ATRX B2M B3GNT2 B4GALT1 BAALC BACE2 BAMBI BANK1 BASP1 BATF BAZ1A BAZ2B BBLN BCAS1 BCAT1 BCL11A BCL11B BCL2 BCL7A BEND5 BEX2 BEX3 BEX4 BHLHE40 BIRC3 BNIP3L BPTF BRD2 BTG1 BTK BTN3A2 BZW2 C12orf75 C1QBP C1QTNF3 C1orf162 C1orf21 CA2 CACYBP CALM1 CAMTA1 CAPG CAPRIN1 CARD16 CARD19 CARHSP1 CASP3 CASP4 CCDC167 CCDC57 CCDC71L CCDC88A CCL20 CCL3 CCL4 CCL4L1 CCL4L2 CCL5 CCN2 CCNB1 CCNB1IP1 CCNB2 CCND2 CCNG2 CCNI CCR1 CCR6 CCR9 CCSAP CCT2 CCT3 CCT6A CD151 CD160 CD2 CD247 CD300A CD38 CD3D CD3G CD48 CD52 CD53 CD59 CD69 CD74 CD81 CD82 CD84 CD8A CD9 CDK1 CDK6 CDKN1C CDKN2D CEBPD CELF2 CENPM CEP170 CFH CHCHD10 CIRBP CITED2 CKAP2 CKLF CLDND1 CLEC11A CLEC12A CLEC2B CLEC2D CLIC1 CLIC3 CMC1 CMPK2 CNN2 CNOT6L CNRIP1 COL4A4 COQ8A CORO1A COTL1 COX7C CREM CSF2 CSK CST3 CST7 CSTB CTBP2 CTSC CTSH CXCL10 CXCL2 CXCL3 CXCL8 CXCR3 CXCR4 CXCR5 CXXC5 CYBA CYBB CYC1 CYRIB DBN1 DCAF11 DCXR DDIT3 DDIT4 DDX17 DDX5 DECR1 DEK DENND2D DKC1 DNAJA1 DNAJB1 DNMT3A DNMT3B DOCK8 DOK2 DPF3 DPP4 DPPA4 DRAP1 DST DSTN DUSP2 DUSP4 DUSP5 DUSP6 DYNC1LI1 EBPL ECI2 EEF2 EFHD2 EFNB2 EGLN3 EID1 EIF2AK4 EIF3E EIF3G ELOVL6 EMID1 ENPP1 EOMES EPHB6 EPM2AIP1 ERMP1 ERO1A ESD ETS1 ETS2 EVA1B EVL EXD3 FABP5 FAM110A FAM169A FARS2 FASLG FASN FBLN5 FCGR3A FCGRT FCMR FERMT2 FES FHL3 FKBP11 FKBP1A FKBP4 FNBP1 FNBP1L FOSB FTH1 FURIN FXYD5 FYB1 FYN GADD45B GADD45G GADD45GIP1 GAMT GAPDH GATA3 GBP5 GCSH GDE1 GFRA2 GIMAP1 GIMAP4 GIMAP7 GLRX GNA15 GNAS GNG11 GNG2 GNLY GNPTAB GPATCH4 GPR183 GPRIN3 GPX1 GRAP2 GSE1 GSN GSTA4 GSTK1 GTF2I GUCY1A1 GYPC GZMA GZMB GZMH GZMK GZMM H1-0 H2AC20 H4C3 HADH HAVCR2 HCST HDAC1 HDAC2 HDDC2 HILPDA HLA-A HLA-B HLA-C HLA-E HLA-F HLX HMGA2 HMGB2 HMGB3 HMGN3 HOPX HOXB2 HPGD HPGDS HPN HS3ST1 HS6ST1 HSD17B11 HSP90AA1 HSP90AB1 HSPA6 HSPB1 HSPD1 HSPE1 HTATSF1 HUNK HVCN1 ICAM1 ID3 IER2 IER3 IER5 IER5L IFI16 IFITM1 IFITM2 IFNG IFNGR2 IFT25 IGF2BP2 IGFBP7 IKZF3 IL18RAP IL1R1 IL2RB IL32 IL33R IL4I1 IL7R IMPDH2 IRAG2 IRF1 IRF2BP2 IRF8 ISG15 ISG20 ISOC1 ISYNA1 ITGA4 ITGAE ITGAL ITGB1 ITGB2 ITGB7 JAG1 JAK1 JAML JARID2 JCHAIN JMY JUN JUNB JUND KAT6B KDM5B KDSR KIF20B KIT KLHL5 KLRC1 KLRC2 KLRC3 KLRD1 KLRF1 KRT1 KRT81 KRT86 LAIR2 LAMTOR5 LAPTM4B LARS1 LAT LAYN LBH LCK LDB2 LDHA LDHB LEF1 LGMN LIF LIME1 LIMS1 LIN28B LITAF LMO4 LPAR6 LPXN LSP1 LST1 LTA LTB LTC4S LTV1 LUC7L3 LY86 LYL1 LYST LYZ MACROH2A1 MAD1L1 MAF MAFF MAGED2 MAGEF1 MAML3 MAN1A1 MAP1LC3A MAP3K8 MAP4K4 MAPK1 MARCKS MATK MATN2 MBOAT2 MCAM MDFIC MDH2 MDK MED13L MEF2A MEF2C METRNL MIB2 MIDN MIS18BP1 MLC1 MLLT11 MOB2 MPG MRPL10 MRPL4 MRPS9 MT2A MYBL1 MYH9 MYL4 MYL6B N4BP2 N4BP2L2 NAA38 NACA NAP1L1 NBDY NCAM1 NCOA7 NCOR2 NDFIP2 NDUFA13 NDUFS5 NEK6 NFIL3 NFKB1 NFKBIA NFKBIZ NHP2 NIBAN1 NINJ1 NKG7 NME1 NME4 NMU NOL8 NPM1 NPM3 NR1D1 NR4A1 NREP NRIP1 NSD3 NT5C NUCB2 NUDT8 OCIAD2 OLA1 OSTF1 OTULIN OXNAD1 P2RX5 P4HA1 PAFAH1B3 PAG1 PAICS PAIP1 PAK1 PAK2 PALLD PAPSS1 PARP8 PAXX PCDH10 PCMTD1 PDCD4 PDE3B PDE4D PEBP1 PEG10 PFN1 PGAM1 PGD PGK1 PHF14 PHF19 PHF3 PHLDA1 PIM1 PIP4K2A PITPNC1 PKDCC PKM PLAAT4 PLD3 PLD4 PLEK PLEKHO1 PLPP1 PNISR PNMT PNN PPIP5K2 PPP1R14B PPP1R15A PPP1R18 PRAM1 PRDX2 PRELID1 PRF1 PRL PRMT1 PRNP PRR5 PSMB10 PSMB5 PSMB8 PSMB9 PSME1 PSME2 PSTPIP1 PTGDR2 PTGER4 PTGES2 PTGS2 PTH2 PTP4A2 PTPN1 PTPN12 PTTG1 PVRIG PYCARD PYHIN1 QPRT RAB18 RAB27A RAB29 RAB32 RABAC1 RABEP1 RAC2 RAMP1 RASD1 RASGRP1 RASSF8 RBM24 RBM38 RBPJ RCBTB2 RCSD1 REC8 REEP3 REL RERE REST RETREG1 RGCC RGS1 RGS10 RGS16 RGS2 RHOH RIPOR2 RNASET2 RNF130 RNF213 RNF7 RORC RPAIN RPL12 RPL13A RPL22L1 RPL31 RPL37A RPL7 RPL7A RPL9 RPS19 RPS20 RRBP1 RRM2 RTKN2 RTN4 RUFY3 RUNX3 S100A10 S100A11 S100A13 S100A4 S100A6 S100B SAMD3 SAMSN1 SATB1 SCN1B SDC4 SDCBP SEC11A SELL SEMA4D SERPINB11 SERTAD1 SH2D1A SH2D2A SH3BGRL3 SKAP1 SLA SLC16A3 SLC20A1 SLC25A6 SLC2A3 SLC35D2 SLC7A8 SLFN13 SLFN5 SLIRP SMAP1 SMARCB1 SMARCC1 SMS SNRPB2 SOD1 SOX4 SPATS2L SPECC1 SPINK2 SPINT2 SPNS3 SPOCK2 SPRY1 SPTSSB SRGAP3 SRGN SRI SRM SSB SSBP2 SSBP3 STAM STARD3NL STAT3 STAT5A STING1 STK17A STK4 STOM STRBP SUGP2 SVIP SVOPL SYNE1 SYNE2 SYTL3 TAF1D TAGLN2 TASL TBCA TCF3 TCF4 TCF7 TCF7L2 TCP1 TESPA1 TEX30 TFPI TFRC TGFBR3 TGM2 TIA1 TIGIT TIMM13 TIMP1 TIPARP TK1 TKT TLE4 TLE5 TM7SF2 TMEM109 TMEM123 TMEM147 TMEM14C TMEM167A TMIGD2 TNFRSF18 TNFRSF25 TNFRSF4 TNFSF10 TNFSF12 TNFSF13B TNFSF9 TOB1 TOMM40 TOP1 TOP2A TPI1 TPST2 TPT1 TRAF3IP3 TRIB2 TRIM44 TSC22D1 TSC22D4 TSPAN13 TSPAN15 TSPAN2 TSPO TSPYL4 TTC3 TTN TUBA1B TUBB TUFM TXNIP TYMS TYROBP UBC UBE2C UBE2E1 UBE2H UBE2S UCHL1 UGCG UPP1 USP22 UTP3 UTRN VAMP8 VAV3 VCAN VCL VIM WDR43 WIPF1 XCL1 XCL2 YARS1 YBX3 YWHAE YWHAG YWHAH YWHAQ YWHAZ ZBTB16 ZBTB20 ZC3H12A ZC3HAV1 ZFAND2A ZFP36L1 ZFP36L2 ZKSCAN1 ZMIZ1 ZMYM4 ZNF146 ZNF22 ZNF385A ZNF428 ZNF503 ZNF580 ZNF638 ZNF683 ZNF827 ZNRF1 ZYX
Column: 41422_2021_529_MOESM17_ESM.xlsx-DEGs_Pre-ILCs-Supplementary_Table_7_Cell_information_and_DEGs_of_three_Pre-ILCs_and_ILCP
Caption: ILC progenitors/precursors in two previous studies. The ILC progenitors identified in human tonsil with CD34+CD11**7**  Supplementary information, Table. S7

Genes (858): A1BG ABCA1 ABCE1 ABHD17A ABI3 ACTG1 ACY3 ADA ADD3 ADGRD1 ADGRE5 AFF1 AFF3 AGTRAP AHNAK AHR AIF1 AKAP12 ALDOC ALOX5AP ANP32E ANTXR2 ANXA1 ANXA5 AOAH APBB1IP APEX1 APLP2 APMAP APOBEC3G AQP3 ARFGEF1 ARHGAP10 ARHGEF1 ARHGEF6 ARID3A ARID5B ARL3 ARL4A ARL5A ARL6IP5 ARMH1 ARPC5L ARRDC3 ATIC ATOX1 ATP10A ATP5F1B ATP6V0E1 ATP6V1G1 ATRX B2M B3GNT2 B4GALT1 BAALC BACE2 BAMBI BANK1 BASP1 BATF BAZ1A BAZ2B BBLN BCAS1 BCAT1 BCL11A BCL11B BCL2 BCL7A BEND5 BEX2 BEX3 BEX4 BHLHE40 BIRC3 BNIP3L BPTF BRD2 BTG1 BTK BTN3A2 BZW2 C12orf75 C1QBP C1QTNF3 C1QTNF4 C1orf162 C1orf21 CA2 CACYBP CALM1 CAMTA1 CAPG CAPRIN1 CARD16 CARD19 CARHSP1 CASP3 CASP4 CCDC167 CCDC57 CCDC71L CCDC88A CCL20 CCL3 CCL4 CCL4L1 CCL4L2 CCL5 CCN2 CCNB1 CCNB1IP1 CCNB2 CCND2 CCND3 CCNG2 CCNI CCR1 CCR6 CCR9 CCSAP CCT2 CCT3 CCT6A CD151 CD160 CD2 CD247 CD300A CD37 CD38 CD3D CD3E CD3G CD48 CD52 CD53 CD59 CD69 CD7 CD74 CD79A CD81 CD82 CD84 CD8A CD9 CDK1 CDK6 CDKN1C CDKN2D CEBPD CELF2 CENPM CEP170 CFH CHCHD10 CHST12 CIRBP CITED2 CKAP2 CKLF CLDND1 CLEC11A CLEC2B CLEC2D CLIC1 CLIC3 CMC1 CMPK2 CNN2 CNOT6L CNRIP1 COL4A4 COMMD6 COQ8A CORO1A COTL1 COX7C CREM CRTAM CSF2 CSK CST3 CST7 CSTB CTBP2 CTSC CTSH CTSW CXCL10 CXCL2 CXCL3 CXCL8 CXCR3 CXCR4 CXCR5 CXXC5 CYBA CYBB CYC1 CYRIB DBN1 DCAF11 DCXR DDAH2 DDIT3 DDIT4 DDX17 DDX5 DECR1 DEK DENND2D DENND6B DKC1 DNAJA1 DNAJB1 DNMT3A DNMT3B DOCK8 DOK2 DPF3 DPP4 DPPA4 DRAP1 DST DSTN DUSP2 DUSP4 DUSP5 DUSP6 DYNC1LI1 EBPL ECI2 EEF2 EFHD2 EFNB2 EGLN3 EID1 EIF2AK4 EIF3E EIF3G ELOVL6 EMID1 EMP3 ENPP1 EOMES EPHB6 EPM2AIP1 ERMP1 ERO1A ESD ETS1 ETS2 EVA1B EVL EXD3 FABP5 FAM110A FAM169A FARS2 FASLG FASN FBLN5 FCER1G FCGR3A FCGRT FCMR FERMT2 FES FHL3 FKBP11 FKBP1A FKBP4 FNBP1 FNBP1L FOSB FTH1 FTL FURIN FXYD5 FYB1 FYN GADD45B GADD45G GADD45GIP1 GAMT GAPDH GATA3 GBP5 GCSH GDE1 GFRA2 GIMAP1 GIMAP4 GIMAP7 GLIPR1 GLRX GNA15 GNAS GNG11 GNG2 GNLY GNPTAB GPATCH4 GPR183 GPRIN3 GPX1 GRAP2 GSE1 GSN GSTA4 GSTK1 GSTP1 GTF2I GUCY1A1 GYPC GZMA GZMB GZMH GZMK GZMM H1-0 H2AC20 H4C3 HADH HAVCR2 HCST HDAC1 HDAC2 HDDC2 HILPDA HLA-A HLA-B HLA-C HLA-E HLA-F HLX HMGA2 HMGB2 HMGB3 HMGN3 HOPX HOXB2 HPGD HPGDS HPN HS3ST1 HS6ST1 HSD17B11 HSP90AA1 HSP90AB1 HSPA1A HSPA6 HSPB1 HSPD1 HSPE1 HTATSF1 HUNK HVCN1 ICAM1 ID3 IER2 IER3 IER5 IER5L IFI16 IFITM1 IFITM2 IFITM3 IFNG IFNGR2 IFT25 IGF2BP2 IGFBP7 IKZF1 IKZF3 IL18RAP IL1R1 IL2RB IL32 IL33R IL4I1 IL7R IMPDH2 IQGAP2 IRAG2 IRF1 IRF2BP2 IRF8 ISG15 ISG20 ISOC1 ISYNA1 ITGA4 ITGAE ITGAL ITGB1 ITGB2 ITGB7 ITM2A JAG1 JAK1 JAML JARID2 JCHAIN JMY JUN JUNB JUND JUP KAT6B KDM5B KDSR KIF20B KIT KLHL5 KLRC1 KLRC2 KLRC3 KLRD1 KLRF1 KRT1 KRT81 KRT86 LAIR2 LAMTOR5 LAPTM4B LARS1 LAT LAYN LBH LCK LDB2 LDHA LDHB LEF1 LGALS1 LGMN LIF LIMD2 LIME1 LIMS1 LIN28B LITAF LMO4 LPAR6 LPXN LSP1 LST1 LTA LTB LTC4S LTV1 LUC7L3 LY6E LY86 LYL1 LYST LYZ MACROH2A1 MAD1L1 MAF MAFF MAGED2 MAGEF1 MAML3 MAN1A1 MAP1LC3A MAP3K8 MAP4K4 MAPK1 MARCKS MARCKSL1 MATK MATN2 MBOAT2 MCAM MDFIC MDH2 MDK MED13L MEF2A MEF2C METRNL MIB2 MIDN MIS18BP1 MLC1 MLLT11 MOB2 MPG MRPL10 MRPL4 MRPS9 MT2A MYBL1 MYH9 MYL12A MYL4 MYL6B N4BP2 N4BP2L2 NAA38 NACA NAP1L1 NBDY NCAM1 NCOA7 NCOR2 NDFIP2 NDUFA13 NDUFS5 NEK6 NFIL3 NFKB1 NFKBIA NFKBIZ NHP2 NIBAN1 NINJ1 NKG7 NME1 NME4 NMU NOL8 NPM1 NPM3 NR1D1 NR4A1 NREP NRIP1 NSD3 NT5C NUCB2 NUDT8 OCIAD2 OLA1 OSTF1 OTULIN OXNAD1 P2RX5 P4HA1 PAFAH1B3 PAG1 PAICS PAIP1 PAK1 PAK2 PALLD PAPSS1 PARP8 PAXX PCDH10 PCMTD1 PDCD4 PDE3B PDE4D PEBP1 PEG10 PFN1 PGAM1 PGD PGK1 PHF14 PHF19 PHF3 PHLDA1 PIK3R1 PIM1 PIP4K2A PITPNC1 PKDCC PKM PLAAT4 PLAC8 PLD3 PLD4 PLEK PLEKHO1 PLPP1 PMAIP1 PNISR PNMT PNN PPIP5K2 PPP1R14B PPP1R15A PPP1R18 PRAM1 PRDX2 PRELID1 PRF1 PRL PRMT1 PRNP PRR5 PRSS57 PSMB10 PSMB5 PSMB8 PSMB9 PSME1 PSME2 PSTPIP1 PTGDR2 PTGER4 PTGES2 PTGS2 PTH2 PTP4A2 PTPN1 PTPN12 PTPRC PTPRCAP PTTG1 PVRIG PYCARD PYHIN1 QPRT RAB18 RAB27A RAB29 RAB32 RABAC1 RABEP1 RAC2 RAMP1 RASD1 RASGRP1 RASSF8 RBM24 RBM38 RBPJ RCBTB2 RCSD1 REC8 REEP3 REL RERE REST RETREG1 RGCC RGS1 RGS10 RGS16 RGS2 RHOBTB3 RHOH RIPOR2 RNASEH2B RNASET2 RNF130 RNF213 RNF7 RORC RPAIN RPL12 RPL13A RPL22L1 RPL31 RPL37A RPL7 RPL7A RPL9 RPS19 RPS20 RRBP1 RRM2 RTKN2 RTN4 RUFY3 RUNX3 S100A10 S100A11 S100A13 S100A4 S100A6 S100B SAMD3 SAMSN1 SATB1 SCN1B SDC4 SDCBP SEC11A SELENOP SELL SEMA4D SERPINB1 SERTAD1 SH2D1A SH2D2A SH3BGRL3 SKAP1 SLA SLC16A3 SLC20A1 SLC25A6 SLC2A3 SLC35D2 SLC7A8 SLFN13 SLFN5 SLIRP SMAP1 SMARCB1 SMARCC1 SMIM24 SMS SNRPB2 SOD1 SOX4 SPATS2L SPECC1 SPINK2 SPINT2 SPNS3 SPOCK2 SPRY1 SPTSSB SRGAP3 SRGN SRI SRM SSB SSBP2 SSBP3 STAM STARD3NL STAT3 STAT5A STING1 STK17A STK4 STOM STRBP SUGP2 SVIP SVOPL SYNE1 SYNE2 SYTL3 TAF1D TAGLN2 TASL TBCA TCF3 TCF4 TCF7 TCF7L2 TCP1 TESC TESPA1 TEX30 TFPI TGFBR3 TGM2 TIA1 TIGIT TIMM13 TIMP1 TIPARP TK1 TKT TLE4 TLE5 TM7SF2 TMEM109 TMEM123 TMEM147 TMEM14C TMEM167A TMIGD2 TMSB10 TMSB4X TNFRSF18 TNFRSF25 TNFRSF4 TNFSF10 TNFSF12 TNFSF13B TNFSF9 TOB1 TOMM40 TOP1 TOP2A TPI1 TPST2 TPT1 TRAF3IP3 TRIB2 TRIM44 TSC22D1 TSC22D4 TSPAN13 TSPAN15 TSPAN2 TSPO TSPYL4 TTC3 TTN TUBA1A TUBA1B TUBB TUFM TXNIP TYMS TYROBP UBC UBE2C UBE2E1 UBE2H UBE2S UCHL1 UGCG UPP1 USP22 UTP3 UTRN VAMP8 VAV3 VCAN VCL VIM WDR43 WIPF1 XCL1 XCL2 YARS1 YBX3 YWHAE YWHAG YWHAH YWHAQ YWHAZ ZBTB16 ZBTB20 ZC3H12A ZC3HAV1 ZFAND2A ZFP36L1 ZFP36L2 ZKSCAN1 ZMIZ1 ZMYM4 ZNF146 ZNF22 ZNF385A ZNF428 ZNF503 ZNF580 ZNF638 ZNF683 ZNF711 ZNF827 ZNRF1 ZYX
Column: 41422_2021_529_MOESM17_ESM.xlsx-DEGs_Pre-ILCs-Unnamed_7
Caption: ILC progenitors/precursors in two previous studies. The ILC progenitors identified in human tonsil with CD34+CD11**7**  Supplementary information, Table. S7

Genes (263): A1BG AHNAK AHR AIF1 ANKRD12 ANTXR2 ANXA1 ANXA2 AQP3 ARL4C ARPP21 ASPM B4GALT5 BCAS1 BCL11B C1orf162 CA2 CALM1 CALM2 CAMK2D CAST CBFA2T3 CCNB2 CCR6 CCR9 CCSAP CD1B CD1E CD2 CD27 CD3D CD3E CD3G CD52 CD55 CD63 CD79A CD8A CD8B CDK1 CDK6 CEBPD CEMIP2 CENPE CENPF CHI3L2 CITED2 CKS1B CLEC4A CLIC3 CNRIP1 CREM CRIP1 CTSW CXXC5 DEK DNAJB1 DPF3 DUSP1 DUSP4 DUSP6 DUT ENPP1 ERO1A ETV5 EZR FCER1G FGR FOS FOSL2 FTH1 FUS FXYD5 FYB1 GABARAPL1 GADD45G GALNT2 GAP43 GATA3 GNA13 GRK5 GSTP1 GYPC H2AX H2AZ1 H4C3 HLA-A HLA-B HLA-E HMGA1 HMGB1 HMGN2 HMMR HPGDS HSP90B1 HSPA1B HTATSF1 ID1 ID3 IDH2 IDI1 IFNG IGFBP2 IGFBP7 IKZF1 IL10RA IL13 IL23A IL2RA IL33R IL4I1 IL7R IRF2BP2 IRS2 ISYNA1 ITGA4 JAML JCHAIN JPT1 JUN KCNA3 KIT KLF2 KLRC1 KLRC2 KLRC3 KLRG1 KPNA2 LAPTM4A LBH LEF1 LEPROTL1 LMNA LMO4 LST1 LTB LZTFL1 MACROH2A1 MAD2L1 MAL MAP3K8 MBOAT2 MCM3 MDM4 METRNL MKI67 MLC1 MLLT11 MMP25 MT-CO3 MT-ND1 MT-ND4 MTF2 MZB1 NAMPT NCR3 NFE2L2 NFKB1 NINJ1 NKG7 NR3C1 NR4A2 NR4A3 NUCB2 NUCKS1 NUDT1 NUSAP1 PCLAF PDE4A PDE4D PDLIM5 PEG10 PELI2 PHLDA1 PHTF2 PIM3 PLAAT3 PLEK PMAIP1 PNMT PPP1CB PRKX PRSS57 PTGDR2 PTGS2 PTP4A1 PTTG1 RAB11FIP1 RAG1 RAMP1 RANBP1 REL RETREG1 RGCC RGS1 RGS10 RGS2 RHOG RHOH RNASEH2B RNF19A RORC RRM2 S100A10 S100A4 S100P SDCBP SELENOK SELL SH2D1A SIT1 SKAP1 SLC25A5 SLC2A3 SLC40A1 SMC2 SMIM24 SMPD3 SOS1 SOX13 SOX4 SPATS2L SPINK2 SPOCK2 SQSTM1 SRGN STAT5A STMN1 SYAP1 SYTL2 TAGAP TC2N TCF12 TCF7 TEX30 THEMIS TIPARP TKTL1 TMIGD2 TMPO TNF TNFAIP3 TNFRSF1B TNFRSF25 TNFSF10 TNRC6C TOP2A TOX2 TPX2 TRAF4 TRIB2 TSC22D1 TTN TUBA1B TUBB TYMS TYROBP UBE2C XCL1 XCL2 ZNF331 ZNF683 ZWINT
Column: 41422_2021_529_MOESM15_ESM.xlsx-DEGs_ILC2_subclusters-Supplementary_Table_5_Cell_information_and_DEGs_of_the_sub-clusters_of_Group_2_ILCs
Caption: expressed in all ILC1 sub-populations, suggestive of their identities (Fig. 4b; Supplementary information, Table S**5**)  Supplementary information, Table. S5

Genes (273): A1BG AHNAK AHR AIF1 ANKRD12 ANTXR2 ANXA1 ANXA2 AQP3 ARL4C ARPP21 ASPM B4GALT5 BCAS1 BCL11B BIRC3 C1orf162 CA2 CALM1 CALM2 CAMK2D CAST CBFA2T3 CCNB2 CCR6 CCR9 CCSAP CD1B CD1E CD2 CD27 CD3D CD3E CD3G CD52 CD55 CD63 CD79A CD8A CD8B CDK1 CDK6 CEBPD CEMIP2 CENPE CENPF CHI3L2 CITED2 CKS1B CLEC4A CLIC3 CNRIP1 CREM CRIP1 CTSW CXCR4 CXXC5 DEK DNAJB1 DPF3 DUSP1 DUSP4 DUSP6 DUT EML4 ENPP1 ERO1A ETV5 EZR FCER1G FGR FOS FOSL2 FTH1 FUS FXYD5 FYB1 GABARAPL1 GADD45G GALNT2 GAP43 GATA3 GNA13 GRK5 GSTP1 GYPC H2AX H2AZ1 H4C3 HLA-A HLA-B HLA-E HMGA1 HMGB1 HMGN2 HMMR HPGDS HSP90B1 HSPA1B HTATSF1 ID1 ID3 IDH2 IDI1 IFNG IGFBP2 IGFBP7 IKZF1 IL10RA IL13 IL23A IL2RA IL32 IL33R IL4I1 IL7R IRF2BP2 IRS2 ISYNA1 ITGA4 JAML JCHAIN JPT1 JUN KCNA3 KIT KLF2 KLRB1 KLRC1 KLRC2 KLRC3 KLRG1 KPNA2 LAPTM4A LBH LEF1 LEPROTL1 LGALS1 LMNA LMO4 LST1 LTB LZTFL1 MACROH2A1 MAD2L1 MAL MAP3K8 MBOAT2 MCM3 MDM4 METRNL MKI67 MLC1 MLLT11 MMP25 MT-CO3 MT-ND1 MT-ND4 MTF2 MZB1 NAMPT NCR3 NFE2L2 NFKB1 NFKBIZ NINJ1 NKG7 NR3C1 NR4A2 NR4A3 NUCB2 NUCKS1 NUDT1 NUSAP1 PCLAF PDE4A PDE4D PDLIM5 PEG10 PELI2 PHLDA1 PHTF2 PIM3 PLAAT3 PLEK PMAIP1 PNMT PPP1CB PRKX PRSS57 PTGDR2 PTGS2 PTP4A1 PTTG1 RAB11FIP1 RAG1 RAMP1 RANBP1 REL RETREG1 RGCC RGS1 RGS10 RGS2 RHOG RHOH RNASEH2B RNF19A RORC RRM2 S100A10 S100A4 S100A6 S100P SAMSN1 SDCBP SELENOK SELL SH2D1A SIT1 SKAP1 SLC25A5 SLC2A3 SLC40A1 SMC2 SMIM24 SMPD3 SOS1 SOX13 SOX4 SPATS2L SPINK2 SPOCK2 SQSTM1 SRGN STAT5A STMN1 SYAP1 SYTL2 TAGAP TC2N TCF12 TCF7 TEX30 THEMIS TIPARP TKTL1 TMIGD2 TMPO TNF TNFAIP3 TNFRSF1B TNFRSF25 TNFSF10 TNRC6C TOP2A TOX2 TPX2 TRAF4 TRIB2 TSC22D1 TTN TUBA1B TUBB TYMS TYROBP UBE2C XCL1 XCL2 ZFP36 ZNF331 ZNF683 ZWINT
Column: 41422_2021_529_MOESM15_ESM.xlsx-DEGs_ILC2_subclusters-Unnamed_7
Caption: expressed in all ILC1 sub-populations, suggestive of their identities (Fig. 4b; Supplementary information, Table S**5**)  Supplementary information, Table. S5

Paper: PMC8486758 (part 1 of 2)
